Paper: PMC9606238
Source: Rummagene, which extracts columns of genes from supplementary tables. Genes are given as human symbols even where the study used another organism, and not in the table's order.

Column: fcvm-09-944521.nxml--Protein; Table_1.DOCX-1-Protein
Caption: metabolites and 546 proteins with adjusted P < 0.05 and | r| > 0.3. **Table 2**  Co-expression of differential metabolites and differential proteins with absolute value of Spearman correlation coefficient more than 0.7PLEKPROCTUBAL3FLT1COL8A2PIRNCLHDGFL3DDAH2SKP1CYGBSELENBP1RBP1ITGB4
Genes (14): COL8A2, CYGB, DDAH2, FLT1, HDGFL3, ITGB4, NUCLEOLIN, PIR, PLEK, PROC, RBP1, SELENBP1, SKP1, TUBAL3
